Source: Rummagene, which extracts columns of genes from supplementary tables. Genes are given as human symbols even where the study used another organism, and not in the table's order.

Genes (295): ABR, ACKR3, ACVR2B, ACVRL1, ADGRF1, ADTRP, AOPEP, ARB2A, ARF4, ARHGAP8, ARID4A, ASPDH, ASS1, ASTN2, ATP1A4, ATP6V0B, AVP, B2M, BBOF1, BCL6, BDKRB2, BICD1, BMP4, BMP7, BMS1, BPIFA1, C5AR1, CALHM1, CAPN6, CASQ1, CAV1, CBFA2T2, CBFB, CCDC40, CCL1, CD248, CD27, CD4, CD46, CDC42, CDC7, CELSR1, CENPW, CHMP7, CLASP1, CLDN22, CLSPN, CNOT4, CNOT7, CNTN2, DDX46, DENND1A, DMRTA1, DNAJC27, DOCK4, DPM2, DPP10, DPYSL5, DUSP22, FAM89B, FANCL, FAR1, FASLG, FBXW8, FGD6, FMR1, FOXM1, FSCN1, FZD3, FZD5, FZD6, FZD9, GAS6, GATA2, GATAD1, GCNT2, GEM, GFI1, GGT1, GORASP1, GOT1, GPC1, GPM6A, GPR150, GPS2, GRHL2, GRXCR1, GSDMD, GSK3A, GSTO1, HDAC4, HES1, HEY1, HIF1AN, HK2, HSPA1A, HSPBP1, IFIT5, IFNA2, IFNL1, IFT25, IGLL1, IL13, IL36B, IL36RN, IL6, INCA1, IQGAP1, IQSEC1, IRF7, ISG15, ITGB1, ITGB3, ITIH6, JUN, KARS1, KCNA1, KCNF1, KIF14, KIF16B, KIT, KITLG, KLF7, KPNA4, KREMEN1, LCE1A, LEPR, LIME1, LPCAT1, LRP1, LRRTM3, LTB4R2, LZTS2, MAD2L1BP, MAP2K4, MAP6D1, MAP7D1, MAPK12, MARF1, MC4R, MCMBP, MCOLN2, MFGE8, MPHOSPH8, MRPL50, MST1R, MSX1, MTHFR, MTOR, MVB12A, MYH3, MYO1E, MYOC, MYOD1, NASP, NCMAP, NDC1, NDUFS6, NECTIN2, NFE2L2, NHERF1, NKD2, NKX3-1, NNT, NPFF, NPM1, NSMF, NTF3, NTRK1, NUB1, OAZ3, OPHN1, OR10C1, OR10D3, OR10H2, OR51G1, OR5H2, ORM1, OTUD7B, P2RX1, P2RY6, PALS1, PCDHB4, PCGF2, PCTP, PDSS1, PECAM1, PIK3R1, PIN1, PLA2G2D, PLCG1, PLXNA3, POLR3D, PPP1R13B, PRAME, PRAMEF10, PRDX5, PRKACA, PRKCD, PRKCZ, PRKDC, PRNP, PSMA6, PSMC3, PSMC6, PTEN, PTH, PTPRD, PTPRJ, PUM2, PURA, PYCARD, RAB11A, RAB15, RAB34, RACGAP1, RAD51, RAP2A, RARB, RASIP1, RBFOX2, RDH16, RERE, RFWD3, RGCC, RGS4, RHOA, RHOG, RHOU, RIPK2, RMP64, RNF40, ROCK2, RPS18, RRM2, RYR3, SERPINA9, SET, SFI1, SFMBT1, SH3GLB1, SH3PXD2B, SLC11A1, SLC16A3, SLC16A4, SLC8B1, SLIT2, SLITRK2, SMAD3, SNAP25, SOCS1, SOS1, SOX10, SPX, STAP1, STING1, SUMO1, SV2A, SYNJ2BP, SYTL4, TACSTD2, TARDBP, TBC1D23, TBX20, TBXT, TGFB1, TGFB2, TGFB3, TGFBR1, TICRR, TLR9, TNFRSF10D, TNFRSF1B, TNFRSF9, TP53, TREM2, TRIM39, TRPC6, TRPV2, UBA52, UBE2L3, USF1, USP27X, VAV2, VPS35, WHRN, WNK4, WNT5A, WWC2, XDH, XRCC2, XRCC6, YY1, ZFP36, ZP4
Column: bt-30-1-98-supple2.xlsx-GO_BP-Unnamed_460

Genes (290): ACBD6, ACOT9, ADAP2, ADIPOQ, AFF2, AIM2, ALOX12B, ANGPT1, ANO1, AREG, ARF3, ARHGAP32, ARHGEF2, ARL6, ARRB1, ATM, ATOH1, ATP1B1, ATP1B4, ATP5F1D, ATP5F1E, ATP5MGL, ATP6V0A4, AXL, B3GAT3, BACE2, BAD, BCL2L13, BCL9L, BIRC2, BMP8B, BNIP3, BRD4, BRSK1, C4BPB, C5AR1, CACNA1S, CACNA2D2, CACNG7, CALB1, CALM1, CAPZA1, CASQ2, CBARP, CCDC88A, CCL17, CCL2, CD207, CD28, CDC25B, CDC45, CDC5L, CDK5RAP2, CEP135, CNNM4, CPNE6, CPSF7, CRTAM, CRTC1, CTC1, CTNNA3, DCLK3, DDO, DEFA1B, DHDDS, DHFR, DNAAF11, DSN1, EIF6, FADD, FBXO22, FBXO31, FGF19, FGF20, FNIP1, FOXO4, FUT1, FXR2, FZD7, GATA3, GDF2, GFI1, GGT1, GHSR, GOT2, GPLD1, GPM6B, GPR107, GPX1, GRINA, GSK3B, GSPT1, GUSB, HACD1, HCN3, HHIP, HLA-G, HOMER1, HSPA1B, IFNA2, IFNA4, IFT74, IGBP1, IKBKB, IL10, IL17A, IL37, INAVA, INPP4B, IRS2, ISG20, ITGB2, JADE3, JUP, KCNA1, KCNA5, KCNG1, KCNIP4, KCNK6, KDM5A, KEAP1, KEL, KLF9, KMT2A, KRT1, KSR1, LAMP1, LCE1B, LCMT2, LGALS9, LRP2, LURAP1, MAPK1, MAPK8IP2, MCOLN1, MDH1, MEF2C, MID1IP1, MLST8, MMD, MMP26, MOGS, MSL2, MSN, MSX2, MT-ND1, MT3, MTCL1, MYH4, MYOG, NAPA, NAPB, NBN, NEURL1, NFE2L1, NGF, NGFR, NPNT, NPRL3, NR1H4, NRDC, NSRP1, NTMT1, NTN1, NTN4, NTRK2, NTSR1, NUP133, NUP54, NUP88, OAZ3, OBSCN, OR11H2, OR2I1, OR2J2, OR4K5, OR52K1, ORM2, P2RX7, PCDHB3, PDPK1, PEX11B, PGK1, PHACTR2, PHOX2A, PIK3R2, PLCB2, PLCG2, POC1A, PODXL, PPA1, PPP1CA, PPP1R26, PRDM14, PRKAA1, PRKCB, PRKCD, PRLR, PRUNE1, PSMA3, PSMA7, PSMC4, PSMD1, PSRC1, PTK2, PTPRC, PTPRF, PTPRS, PUM2, PYGB, RALB, RAPGEF1, REEP1, REEP2, RFLNB, RGMB, RHOA, RINT1, RIPK2, RNF111, RNF112, RPS19, RUNX1T1, RYR1, S100A8, SAV1, SCD, SCUBE1, SDF2L1, SEMA3G, SESN2, SETX, SFRP1, SHISA2, SHROOM2, SLAMF8, SLC12A1, SLC16A3, SMAD4, SMYD2, SNAP29, SNAPIN, SNCA, SOX11, STAP1, SUFU, SUN1, SUPT20H, TBCD, TBPL2, TBX20, TCF7L2, TGFB2, TGFBR1, TGFBR2, TIGAR, TNFRSF10B, TNFSF11, TP53, TRAPPC12, TREML1, TRNP1, TRPM2, TSPYL2, TUBB2B, UBAP1L, UBASH3B, UBB, UBE2J1, ULK4, UNC5C, UQCRC2, USP17L2, UTRN, VEGFA, VPS37C, WASHC4, WNK2, WNK3, WNT4, WNT7A, WRAP53, XRCC5, YEATS2, YWHAB, ZFX, ZNF451, ZNF462, ZNF521, ZNF622
Column: bt-30-1-98-supple2.xlsx-GO_BP-Unnamed_461

Genes (294): ABR, ACAP1, ACO1, ACTN2, ACTN4, AKAP6, ALDH1A2, AMACR, AMTN, ANKRD53, APOE, APPL1, AQP1, ARFGAP3, ARHGAP15, ARHGAP18, ARHGDIB, ARHGEF18, ARID4B, ARRB2, ASCL2, ASPM, ATAD3B, ATF1, ATM, ATP1B1, ATP6V1C2, AVPR1A, AZU1, BBS4, BGN, BIRC3, BLM, BLOC1S5, BMP6, BNIP3L, BOK, BUB1, C1QTNF12, CACNG7, CALCOCO1, CAPZA2, CARD11, CAV3, CBFA2T3, CCL3, CCM2, CCR2, CD19, CD274, CD300E, CDC25C, CDK1, CDK11A, CDK5RAP3, CENPS, CEP290, CEP72, CNOT3, CRB2, CTR9, CXCL16, DDAH2, DGKZ, DLGAP5, DNAJC2, DNAJC3, DOK5, EIF2B4, EPGN, ERRFI1, ESPL1, FBXO10, FBXO4, FGFBP1, FIGN, FOXO1, FSTL1, FUOM, FUT2, FUZ, GATA1, GATA2, GGT1, GH1, GLRA3, GPC1, GPR17, GPR65, GPX4, GRAP2, GREM1, GSTM2, GSTO1, GTPBP2, GYG1, GZF1, HAND2, HAUS5, HEY1, HEY2, HLX, HSF1, HSPA1L, ICE1, IFNA5, IFNG, IGF1, IL11, IL15, IL18, IL1B, IL36A, INO80B, ITGAM, ITGB3, ITIH1, ITSN1, JPH4, KAT2B, KCNA5, KCNB1, KCNH1, KCNK4, KCNK9, KIF5A, KMT2C, LAMP2, LAMTOR1, LAMTOR2, LCE1C, LDHAL6B, LDLRAD4, LHX9, LPAR3, LRP6, LRP8, LYNX1, MAB21L1, MAP1LC3B, MAP2K1, MAP3K1, MAP4K4, MBNL3, MDH2, MIIP, MMP2, MRPL20, MSH6, MSX2, MT-ND3, MT1A, MTCH1, MTRF1, MYC, MYH6, NEDD4, NEFL, NEGR1, NGFR, NMT1, NSMCE4A, NSUN4, NTRK3, NUMA1, NUMB, NUP37, NUP98, NUPR2, OAZ3, OR2A2, OR2H1, OR2H2, OR51B4, OR52I1, P2RX1, PAFAH1B1, PCDHB2, PDE4B, PDGFRA, PGM2L1, PGR, PIK3R5, PISD, PKD1, PKIA, PLA2G4F, PLAA, PLCB3, PLEKHA1, PLG, PLK1, PLXDC1, PLXNA4, PLXNB2, PNPT1, PPP1CB, PPP1R11, PRKAA1, PRKCD, PRKDC, PRNP, PSEN1, PSMB1, PSMC5, PSMD2, PTEN, PTPRG, PTPRJ, PYGL, RAB4A, RAB6C, RANGAP1, RARA, RBM19, RGMA, RHOA, RNF112, RNF220, RNF40, RNF6, RP1L1, RPL14, RPS20, RTN4, RTTN, RYR2, S100A9, SAR1B, SCD5, SCN3B, SDC1, SEMA5B, SEMG1, SERPINE1, SERPINF1, SETD2, SFRP2, SIRPG, SLC12A2, SLC16A12, SLC27A1, SLC30A1, SLC6A5, SMAD2, SNAI2, SNCG, SOX15, SP3, SPIRE2, SPTBN4, STEAP1, STOX2, SYNDIG1, TAF7, TASOR, TBC1D23, TBC1D30, TGFBR2, TGFBR3, TH, THY1, TIMM13, TMEM231, TNFRSF10A, TNFRSF18, TNFSF11, TP53BP2, TPCN1, TRPV4, TSHB, TXN2, TYRO3, U2SURP, UBC, UBQLN4, UBR5, URB1, USP17L2, VAMP8, VLDLR, WFDC1, WNK3, WNT4, WNT7B, YBX1, YES1, YWHAB, ZC3H12A, ZNF35, ZNF740, ZNRF3, ZRANB3, ZW10
Column: bt-30-1-98-supple2.xlsx-GO_BP-Unnamed_462

Genes (289): ACKR3, ADAMTS9, ADIPOQ, AICDA, AKAP6, ALK, ALOX15, AMH, AMIGO2, APOA1, AQP4, ARF1, ARF4, ATF7IP, ATG16L1, ATP1B2, ATP5IF1, ATP6V1G2, BABAM1, BAMBI, BANK1, BCAR3, BCL2, BCL2L13, BCL9, BIRC3, BLOC1S2, BRD4, BUB1B, CALM1, CAMK2N1, CAPZB, CCL19, CCL3L1, CD34, CD38, CD80, CD84, CDC27, CDK1, CDK5R1, CEP57, CFAP73, CFI, CNOT4, CORO1C, CRBN, CUTC, CXCL16, CYP26B1, DCUN1D2, DDX54, DGKE, DISC1, DMRTA2, DPP7, ECPAS, EIF2B3, EIF5B, ELL3, ELOVL7, ERC1, ERI1, FAT4, FFAR3, FGF20, FIBIN, FOXD3, FOXJ2, FUT3, FUZ, GADD45B, GAP43, GATA2, GATA3, GATA6, GDF9, GH1, GH2, GOLPH3L, GPAM, GPLD1, GPX5, GRN, GSK3B, GSTP1, H4C1, HES5, HMGB1, HOMER1, HOMER2, HSD17B6, HSPA1A, IDO1, IFNA6, IFT25, IGBP1, IGF1R, IL13, IL1RN, IL26, IMMP2L, INPP5K, INTS13, IRF2BP2, IRS2, ITGB2, ITGB7, ITIH2, ITSN2, KAT6B, KCNC1, KCNC2, KCNH2, KCTD21, KDR, KIF5C, KIFC1, KLF7, LAMTOR1, LAMTOR4, LCE1D, LCN2, LIF, LOXL2, LRP5, LRP8, LRRC32, LRRC8A, LXN, MAP2K2, MAP3K13, MAPK8IP2, MARCO, MBD5, MCOLN2, ME1, MICB, MID1IP1, MMP14, MMP2, MSTN, MT-ND6, MT1B, MT3, MT4, MYH7, NAP1L1, NEFL, NEK1, NEUROD1, NF1, NHERF1, NKX2-2, NLGN3, NOS1, NPC1, NPNT, NRP1, NSF, NUAK2, NUP160, NXN, OAZ1, OBSL1, OR1L3, OR51B2, OR51D1, OR51G1, ORAI3, P2RX7, PANX2, PARD6G, PARP6, PDE4D, PDP1, PEA15, PEX11A, PGA5, PGAM2, PI3, PKD2, PLA2G3, PLCG1, PLPP5, PLRG1, PLSCR1, PPP1R10, PRKAA2, PRKCD, PRKCE, PRKD1, PRKG1, PRNP, PROX2, PRSS2, PSMB2, PSMC6, PSMD3, PSMD6, PTGIS, PTPN23, PTPN3, PTPRO, PUM2, RAB11B, RAB5A, RAG1, RAP1A, RARS1, RBM8A, RHOB, RHOU, RNF216, RNF34, ROR2, RPA2, RPS21, RRAGC, RYR3, SAA1, SAXO6, SEC13, SEMG2, SERGEF, SETD2, SETDB2, SFI1, SHC1, SHH, SLC12A3, SLC16A7, SLC25A37, SLC2A10, SLC30A4, SLC7A11, SLC8A2, SMAD3, SMAD4, SMAD5, SMARCA4, SOCS5, SOD1, SPAST, SPINT1, SPN, SPP1, SRGAP2, ST8SIA4, STARD8, STMN4, SYNJ1, TBX1, TET2, TH, THBS1, THRA, TIAM1, TIGD5, TIMM10, TMBIM6, TMIGD3, TMOD3, TNFRSF11A, TNFSF10, TP63, TP73, TRAPPC1, TREM2, TRIM45, TRIM54, TRIM72, TRPM3, TTN, TYROBP, U2AF1, UBA7, USF1, VPS39, WDR75, WHRN, WNT5A, XDH, YWHAE, ZBTB16, ZC3H15, ZDHHC11B, ZMIZ1, ZNF346
Column: bt-30-1-98-supple2.xlsx-GO_BP-Unnamed_463

Genes (291): AJUBA, AKAP6, ALDH4A1, ALDH5A1, ALOX12, ALOX15B, APOE, APP, AREL1, ARF6, ARK2C, ARMC9, ATG16L1, ATG5, ATP1A1, ATP2A2, ATP6V0A1, B4GALT1, BAG6, BBS2, BCL2L1, BPI, BRCA1, CABP4, CALY, CAPRIN2, CASP14, CASR, CCL21, CCL4, CCNA2, CD74, CD84, CD86, CDK19, CDK5RAP2, CENPT, CHMP1A, CHMP4C, CLDN5, CNEP1R1, CXCL10, CXCR4, D2HGDH, DDR2, DGKD, DICER1, DNAJB2, DNAJC6, DROSHA, EAPP, EI24, EIF2B2, ELL3, ELOVL2, EPS15L1, FANCI, FERMT1, FGF20, FUT4, FZD3, GABRA1, GAL, GALR1, GATA3, GATAD2A, GBA1, GBP1, GDF9, GFRAL, GHR, GIP, GIT1, GPC3, GPRASP3, GSN, GTF2H2, H4C4, HEY2, HMGB2, HOMER1, HSPA1B, HYAL2, IAPP, IFI16, IFNA7, IGF2, IL17A, IL2RA, IL36R, ILK, INHA, ITIH3, ITPKA, JAK1, JAM2, JAM3, KCNC2, KCNE1, KCNG2, KCNH2, KCNH6, KCNJ1, KCTD21, KIF13A, KIF25, KISS1, KNTC1, LAMP2, LCE1E, LEP, LGMN, LIMK2, LOC102724971, LRP2, LTBP1, MAG, MAMSTR, MAPK1, MAS1, ME2, MESP1, METTL3, MIF, MMGT1, MMP19, MMP8, MPIG6B, MT1E, MTAP, MTCH1, MYH8, MYOC, MYOD1, MYOZ1, NAP1L2, NCAPH2, NCF1, NDEL1, NEUROD2, NFATC2, NIPBL, NKX2-1, NKX6-1, NMB, NOP53, NOS2, NPAS4, NPAT, NRP1, NUGGC, NUMB, NUP88, OAZ2, OAZ3, OPN1MW, OR10A4, OR11H2, OR1L1, OR4C5, P2RY1, PANK2, PARD6B, PDE2A, PGC, PGM3, PHPT1, PLA2G15, PLA2G1B, PLA2G6, PLAA, PLCG2, PLSCR3, PMAIP1, PML, PNPLA8, POLR2E, POPDC2, POU4F2, PPP1R13B, PPP2CA, PRKAB1, PRKCA, PRKCE, PRKCI, PRKCZ, PRKD1, PRSS3, PSEN1, PSMB3, PSMB8, PSMD1, PSMD10, PSMD4, PTEN, PTGS2, PTPN1, PTPN6, PTPRS, PUM1, PXDN, RAB11A, RAB3A, RAG2, RAN, RAP1B, RASD2, RBM3, REC8, REG1A, RELL1, RFWD3, RHCG, RHOB, RHOT1, RIPK2, RNF207, ROCK2, RPA3, RPS23, RPS6KB1, RRP8, S100A8, SAR1A, SART1, SASH3, SBK2, SCN7A, SEH1L, SERPINA1, SERPINB13, SERPINE1, SETDB1, SETMAR, SHOX2, SIAH3, SLC12A4, SLC27A6, SLC33A1, SLC8A1, SMAD4, SMG6, SMYD3, SNX3, SPHK1, SPTA1, SPTBN2, SRC, STC2, STEAP2, SUN1, SYDE2, TBC1D5, TBXA2R, TCIM, TDRD1, TERT, TFAP2B, THBS4, THRAP3, THRB, TIGAR, TMEFF2, TMEM38A, TOMM20L, TP53INP1, TPD52L1, TPST2, TRAF6, TRARG1, TSKU, UBE2A, UBE2J1, UTP15, UXS1, VAV1, VCL, WASL, WIPI1, WNT7B, WWTR1, YWHAG, YWHAH, ZBED3, ZBTB32, ZC3H15, ZDHHC17, ZMYND8, ZNF281, ZNF804A, ZNRF3
Column: bt-30-1-98-supple2.xlsx-GO_BP-Unnamed_464

Genes (291): ABRAXAS1, ACAA1, ACAD9, ACLY, ACTN2, ALOX12, AMBRA1, AMHR2, ANAPC2, ANKRD1, ANKRD13A, ANKRD2, ANOS1, AQP9, ARHGAP35, ARRB2, ARSB, ASIC1, ATF3, ATG5, ATP1A2, ATP1B3, ATP2B4, ATP5F1B, ATP5PB, ATP6V1D, BAK1, BBS4, BCAR1, BHMT2, BICD2, BICDL1, BLOC1S3, BPI, BRCA1, BRK1, C5AR2, CA2, CACNA1H, CACNA2D4, CASP8, CASS4, CCL5, CCNA1, CCP110, CD34, CDC20, CDK5R1, CDK5RAP3, CDKAL1, CEP295, CFAP43, CLEC4E, CLEC5A, CNOT7, CORO1B, CTDSPL2, CYP26B1, CYP4F2, DET1, DLG5, DLL1, DNAAF19, DNAJA1, DUSP26, EHMT1, EIF2B5, ENHO, ESPN, FASLG, FBXL22, FBXO5, FGF21, FOS, FUT5, FXN, GABRA2, GCG, GDNF, GGT5, GHRHR, GHRL, GIN1, GIT2, GJA1, GNPTAB, GORASP1, GPR174, GRB2, GRHPR, GRIPAP1, H4C6, HMGCR, ICAM1, ICE1, IFNA2, IFNA8, IFT122, IGF1R, IKBKB, IL18, IL18R1, IL27RA, IMPDH2, INHBA, IRF2BPL, IRS2, ITGB3BP, ITIH4, JAK2, KAT6B, KCND2, KCNJ2, KIF22, KIT, LAMA1, LARS2, LCE1F, LEP, LGALS3, LNPK, LPCAT1, LRP6, LYL1, MAP1LC3B, MAP2K4, MAP3K12, MAPK1, MAPK3, MATK, MECP2, METRN, METTL3, MICAL1, MILR1, MKKS, MLH1, MLST8, MMP9, MPC2, MT-CYB, MT1F, MTOR, MYO19, MYOG, MYOT, NBDY, NBL1, NF1, NFE2, NIN, NME1, NMT1, NOS3, NPFF, NR2E1, NRARP, NRCAM, NRP2, NTN1, NUMA1, NUP107, NUP98, OPRK1, OR1J2, OR51B4, OR52A5, P2RY4, PAGR1, PAM, PCDH18, PGAP1, PGR, PHB1, PI3, PIP5K1C, PITX2, PLCE1, PLEKHA1, PLK1, PLN, PLSCR4, PLXNB2, PML, POLA1, POLR2F, PPARA, PPP1R26, PPP2R1A, PPP3CA, PRKAB2, PRKCB, PRKCZ, PRKD2, PRKN, PRMT6, PRPF3, PRTN3, PSD2, PSMB2, PSMB4, PSMB9, PSMD2, PSMD5, PTK7, PTPN2, PTPN22, PYCARD, RAB1A, RAC1, RARRES2, RB1, RBM4, RBPJ, RCC2, RECK, RELN, REST, RET, RGCC, RHOA, RHOC, RND2, RPH3AL, RPL24, RPS24, RPSA, RRP8, RXRA, S100A9, SCNN1A, SDC1, SECISBP2L, SELENOK, SELENOS, SERPING1, SETD1A, SGK3, SIAH3, SKOR1, SLAMF7, SLC13A1, SLC38A1, SLC8A3, SMURF2, SNAP25, SPAG16, SRD5A1, SRF, SST, STAT1, SUCNR1, SUPT7L, TAB2, TAB3, TCF21, TENM4, TEX19, TFAP4, TFR2, THOC1, THY1, TIMM9, TMEM108, TMEM79, TMOD3, TNFRSF1A, TNFSF18, TNFSF4, TPCN1, TPST1, TPT1, TRADD, TRAPPC2, TRIM27, TRIM62, TSC1, TSLIG3A, TSPOAP1, TUBB6, UBE2B, USP4, VAMP8, VAV2, VCP, WBP2, WNT11, WWC3, XIAP, YWHAH, ZC3H12A
Column: bt-30-1-98-supple2.xlsx-GO_BP-Unnamed_465

Genes (290): ALOX5AP, AP3B1, APLN, APOBEC1, APOL2, APTX, ARHGAP11A, ARHGEF16, ARID4A, ARID4B, ARL4D, ASH1L, ATF1, ATIC, ATP2B4, ATP5MC1, ATP6AP1, ATP6V1G2, AXL, AZU1, B3GNT4, BCAN, BCL10, BCL2L1, BCL2L2, BIN3, BLOC1S3, BMI1, BPIFA1, BRCA2, C17orf75, CACNA1A, CALM2, CAMK2D, CATSPERB, CCL7, CCNB1, CD38, CD44, CD84, CEP63, CEP85, CFAP44, CH25H, CHMP6, CNOT7, COA6, CWH43, CXCL10, CXCR4, DAPK2, DBNL, DCAF8, DDX39B, DLGAP5, DOCK6, DRAXIN, EID1, EIF4A3, ENY2, EPCAM, EPHA10, EPN1, ERCC6L2, ERVFRD-1, FADS2, FASLG, FBXL22, FBXW7, FGF20, FOSB, FOXK2, FOXP1, FSHR, FUT6, FXN, G6PC3, GABRA3, GALR1, GAP43, GARNL3, GATA1, GBA1, GCGR, GDF6, GFAP, GHRH, GHRHR, GHSR, GJA3, GNG12, GNL3, GPER1, GPR65, GRB10, GSTO1, GTPBP4, GTSE1, H4C12, HAMP, HDAC8, HMGA1, HMGA2, HMHB1, HRH4, HSD17B6, HSP90AA1, HSPA1A, HYAL2, IFNA10, IFNAR2, IFT57, IGF2, IL1B, IL4R, INHBB, IQGAP1, ITGAV, JAK3, JARID2, KCNJ2, KCNJ3, KIF13B, KIF14, KIF2B, KLF4, KMT2B, KPNB1, KRAS, L1CAM, LAT2, LCE2A, LFNG, LGALS9, LNPEP, LZTS2, MAGI2, MAN2A1, MAPK1, MAPK3, MAPK8IP1, MAST2, MAU2, MAZ, MEIOC, MGST1, MMP12, MMP14, MOB2, MT-ND3, MT1G, MUL1, MYOZ1, NAPSA, NCAM1, NCK1, NCOA5, NF2, NFATC4, NFE2L1, NHERF4, NME1, NME2, NPC1, NRP1, NSF, NSMF, NTRK1, NUP107, NUP88, NVL, OPRL1, OR51B2, OR51B6, OR52N1, PA2G4, PARVB, PAX6, PDZD7, PGLYRP4, PI3, PITX3, PLA2G12B, PLCZ1, PLEKHA2, PMM1, PNPT1, POLR2A, POLR2H, POPDC3, PPARD, PPIL2, PPP1R3D, PPP3CB, PPWD1, PRDX2, PRKAG1, PRKAG3, PRLR, PSEN1, PSMA1, PSMB3, PSMB5, PSMC1, PSMD10, PSMD3, PTBP3, PTEN, RAB25, RAB4A, RAB5A, RAB6A, RAB6C, RAC1, RAC2, RANGRF, RBM15, RCC2, RDH8, RET, RHOJ, RIF1, RIMS2, ROBO4, RPL26, RPS25, RRP9, RYK, SAA1, SCIN, SCNN1B, SCUBE1, SERPINA4, SERPINE2, SESN2, SF1, SF3B1, SFRP1, SH3RF3, SHARPIN, SHC2, SIRT3, SLC16A1, SLC26A5, SLC6A17, SLC9A1, SLF1, SMAD6, SMG5, SMO, SNAP29, SNX4, SPTBN1, SPTLC2, SRC, SREBF1, SRF, STAT2, STC1, STXBP5L, TBC1D7, TBK1, TBX21, TFDP1, TGFB1, TIAM1, TIMM8B, TMEM127, TNFRSF1B, TNNC1, TNR, TOMM40L, TRAF1, TRIM58, TRPV2, TSC2, TXN, UBA6, UBE2D1, UPF1, USP15, USP17L8, VCL, VNN1, VPS28, WDR91, XRCC5, YTHDF1, YWHAZ, ZNF281
Column: bt-30-1-98-supple2.xlsx-GO_BP-Unnamed_466

Genes (290): ABL1, ABR, ADCY10, AGRN, AKR1C3, ALDH6A1, ALKAL2, ALKBH7, ALOX12, ALOXE3, ALX1, AMH, ANKRD13A, AP3D1, ARHGEF11, ARPIN, ARRB1, ATG2B, ATP2B4, ATP5F1E, ATP6V0A1, ATP6V1H, B2M, B4GALT1, BAD, BAX, BDNF, BRAF, BRSK1, C1QBP, CACNA1B, CADPS2, CALM1, CALM3, CAV1, CCL8, CCNC, CD36, CD38, CD46, CD63, CDC26, CDC27, CENPW, CEP70, CFAP69, CH25H, CHMP3, CISD2, CITED1, CKAP5, COPS7A, CSAG3, CTIF, CUBN, CUL3, CXCL10, CYP7B1, DEPTOR, DGAT2, DMAP1, DOK2, DSTYK, EIF2A, EIF2AK1, EIF4ENIF1, EPPIN, EXOSC2, FAM162A, FANCI, FGF21, FOS, FUT7, FZD5, GABRA4, GATA3, GBF1, GBP1, GCK, GDPD5, GHRHR, GHSR, GIP, GLB1L, GRB14, GRHL2, GTF2IRD1, GZMB, H4C11, HES5, HMOX1, HOMER3, HSP90AB1, HSPA2, ICOS, IFNA10, IFNA13, IFNB1, IL17RA, IL19, IL36G, IL4, IL6, IL7, INHBA, INPP5D, IRX3, ITPR1, JUN, KCNJ10, KCNJ4, KCNK9, KCNV1, KDM3A, KDM5A, KIF18A, KIF3C, LCE2C, LGR4, LIF, LIG4, LIMS2, LPAR3, LRRK1, MAFF, MAP1B, MAPK3, MAPK8IP3, MAS1, MFF, MMP15, MNDA, MT1H, MTMR2, MYO1C, NASP, NCK2, NDUFS1, NEDD4, NEDD4L, NEFL, NETO2, NFE2L1, NFE2L2, NME2, NOS1, NOX1, NSDHL, NTSR1, NUDT16L1, OR12D2, OR4C5, OR51M1, OR5AL1, ORM1, ORMDL2, P2RY12, PBK, PCCA, PCNP, PDGFD, PER2, PHLDA3, PIN1, PIP5K1C, PKP1, PLA2G3, PLEKHG5, PML, PMM2, POLR2B, POLR2K, POT1, PPARG, PRKCD, PRKG1, PSAP, PSMB4, PSMB6, PSMC2, PSMC3IP, PSMD7, PSRC1, PTGER4, PTGIS, PTPN6, PTPRC, PTTG1IP, PYCARD, QPRT, RAB27A, RAB29, RAB5A, RAC1, RAC2, RAC3, RAD21L1, RAG2, RAPGEF2, RASAL1, RC3H2, REG1A, RETN, RFX2, RGMB, RGS2, RHOA, RIPK1, RND3, RNF113A, RNF149, RNF6, RPS26, RPS6KB1, RTN4, RUFY1, SAMD4B, SCAF11, SCNN1G, SCO1, SDC2, SEC14L2, SERPINB5, SERPINE2, SERPINF1, SH2B1, SIPA1L1, SIRT1, SLAMF8, SLC16A2, SLC22A5, SLC25A6, SLC26A5, SLC38A5, SLIT2, SLX1A, SMAD7, SMG7, SMG9, SNCA, SOCS2, SOHLH1, SPDYA, SPECC1L, SPTBN5, SREBF2, SRP9, ST14, STATH, STMN1, STRA6, SUCLG2, SULF2, SWI5, SYNGAP1, SYNJ2BP, TEKT2, TFAP4, TFDP2, TGFB2, TLR9, TNNC1, TNNI2, TOP2B, TOX, TRAF2, TRIB3, TRIM23, TRIM58, TRIM72, TRMT10C, TSPYL6, TULP3, UBA5, UBASH3B, UBE2D2, UBE2D3, UBE2W, ULK2, USP17L7, USP3, VIL1, VPS4B, VWA1, WEE2, XCL2, XRCC5, YTHDC2, ZNF16, ZNFX1
Column: bt-30-1-98-supple2.xlsx-GO_BP-Unnamed_467

Genes (289): AICDA, ALKBH5, ANOS1, APP, AQP1, ARL2BP, ARRB1, ARTN, ASIC3, ASPM, ATF4, ATP13A2, ATP1A3, ATP5MC2, ATP7A, AVPR2, BACE1, BAIAP2L1, BCL3, BIN2, BRAF, BRIP1, BST2, BTC, BTRC, CACNA1C, CACNA1I, CAMK2N1, CAPG, CAV1, CAV3, CCK, CCL1, CCL11, CCL2, CCND2, CD36, CD38, CD40, CDC34, CELF4, CHD5, CLIC4, CPAP, CPNE6, CUL1, CUL3, CXCL10, DACT1, DCLRE1B, DICER1, DKKL1, DLL1, DNAH1, DNAJC15, DOK5, DUOXA1, DUSP16, DUSP22, DYNC2I1, DYNLL1, ERRFI1, EXD2, FAM162A, FBXO38, FBXO7, FBXW7, FHOD1, FLRT2, FLRT3, FOLR1, FOSB, FOSL2, FOXA1, FOXN1, FSHB, FUT8, FXN, GATA4, GCG, GDAP1, GGH, GGNBP2, GHRH, GHSR, GIP, GIPR, GJA5, GOPC, GPD1L, GPR18, GPS2, GPSM2, GRIN1, GSK3B, GZMM, H4C3, HIRA, HOMER2, HSPD1, HYCC1, IFNA13, IFNA14, IFNK, IL36RN, IL6R, ILF3, INPPL1, INS, IRAG2, IRGM, ITPR2, KCNJ11, KCNJ2, KCNJ5, KDR, KIF5A, KMT5A, LAT, LCE2D, LCK, LDLR, LRP6, LYZL6, MAN2A1, MAP2K1, MAP3K12, MAP6, MAPK10, MAPK7, MAPK8, MAPKAPK3, MAX, MDM2, MED1, MMP16, MOG, MPO, MSX2, MT1M, MTMR2, MUL1, MYO5A, NANOS2, NCAPH, NEDD9, NEK1, NETO1, NEU1, NFIB, NFKB2, NHERF1, NOS1, NOS1AP, NOTCH1, NR1D1, NR1H4, NR2F1, NR4A3, NUP155, OAT, OCRL, ODF2, OR10G6, OR12D1, OR1D2, OR51Q1, OR56A5, ORM2, P2RX7, PAFAH1B2, PCARE, PCCB, PCDHB1, PCSK9, PDE4B, PECR, PGAM2, PGLYRP1, PIGZ, PKD1, PKP2, PLN, PLPPR4, POLR2C, POLR2L, PPP1R3B, PPP1R3G, PRKAR1A, PRKDC, PRKRIP1, PRTN3, PSEN1, PSMA6, PSMB5, PSMC3, PSMD4, PSMD8, PTPN11, PTPN18, PVR, RAB11A, RAB17, RAB3B, RAB44, RAB5C, RAB7A, RAC2, RAC3, RAPGEF1, RASA1, RASSF2, RB1, RBBP4, RBM23, RBM8A, REEP4, RELA, REST, RGP1, RGS2, RHOG, RHOQ, RICTOR, RIMS2, RIPK2, RIT2, RNF141, RNF149, RNF175, ROBO1, RPS27, SALL1, SARS2, SCO1, SCX, SDC4, SDK2, SEMA3E, SERGEF, SERPINB6, SFI1, SFRP2, SLBP, SLC17A1, SLC22A17, SLC25A33, SLN, SLX4, SMAD3, SMIM20, SOX2, SPA17, SPIRE2, SRP14, SRPX2, STAC3, STAR, STIL, STRN3, SUCLG1, SUFU, SUMO1, TBC1D25, TBC1D30, TGFB1, TGFB3, TIPE3, TMEM59, TMSB4X, TNFRSF4, TNNI1, TNNI3, TP63, TRPC5, TSGA10, TUBA1C, UBE2D3, USP17L2, VANGL2, VTN, WASF1, WDCP, WDPCP, WDR35, WNT5B, XIAP, ZFP36L1, ZIC1
Column: bt-30-1-98-supple2.xlsx-GO_BP-Unnamed_468

Genes (293): ABL2, ACOX1, ACP4, ACTN2, ADAM17, ADAM2, AIDA, ALK, ALOX5, ANGPTL4, ANXA1, APOB, ARHGAP4, ATOH1, ATP6AP1, AURKA, B2M, B9D2, BAG3, BCL2L1, BCL6, BID, BIRC5, BMAL1, BMP2, BMPR2, BRD4, BRK1, C1orf35, CACNA1D, CACNA1H, CACNG7, CALM2, CAPN1, CAPRIN1, CASR, CAV3, CCL1, CCL11, CCL13, CCL3, CDK1, CDK5R1, CDK5R2, CEP192, CEP290, CFC1, CFLAR, CLOCK, CLSTN3, CTDNEP1, CXCL8, DKK3, EIF2AK4, EPHA6, ERBIN, ETAA1, FADD, FAM3A, FLRT2, FOXA2, FOXP1, FPR1, FTHL17, FYN, FZD5, GABRA5, GAL3ST4, GATA6, GCG, GGNBP2, GHRHR, GIP, GJA1, GJA8, GORASP1, GPR174, GPR68, GRIN2A, GRXCR1, GSTP1, H4C8, HAO1, HEY2, HEYL, HOMER1, ID1, IDI2, IFNA14, IFNA16, IFNG, IFT122, IL10, INO80D, INPP5D, INSIG1, INSM1, IRAG2, ITPKC, ITPR3, JCHAIN, KCNJ3, KCNJ6, KCNK16, KCNK3, KCNMB1, KDM4A, KDSR, KEL, KIF3B, KIF5B, KIZ, LAMTOR2, LCE3A, LCP2, LGALS13, LGMN, LMOD3, LRP5, LRP8, LY6G6C, MAD2L1, MAP1A, MAP2K5, MAPT, MATN1, MC4R, MCEE, MECP2, MED31, MEX3D, MINK1, MRPL16, MRPS35, MT1X, MTHFD1, MTOR, MYOD1, NABP1, NCOA1, NDEL1, NDNF, NDUFS4, NECTIN2, NEIL3, NELFE, NEU2, NF1, NFKB1, NFKBIA, NHLH1, NIPSNAP2, NOS2, NOTCH3, NPRL3, NR1H4, NR2F2, NRARP, NUAK1, NUP62, NUPR1, OAZ1, OPA1, OR11A1, OR1F1, OR4F5, OR51I1, OR52N1, OR5T1, OSM, OSTF1, PASK, PDE4D, PDPK1, PDX1, PELI1, PELO, PGM3, PLIN5, PLK1, POLR2D, POMC, PPARA, PPEF1, PREX1, PRKD2, PROP1, PSMB4, PSMB6, PSMB7, PSMC4, PSMD5, PSMD9, PSMG4, PSRC1, PTCH1, PTEN, PTGS2, PTK2, PTPN12, PTPRA, RAB27B, RAB3D, RAC1, RACGAP1, RAD21L1, RAE1, RAG1, RALA, RASGRF1, RB1, RBBP5, RBX1, RGCC, RHOD, RND1, RNF121, RNF175, RNF180, ROBO2, RPS27A, RSPO3, RTN4, SAC3D1, SART1, SCIMP, SCNM1, SDF2, SEC14L2, SELENOS, SERPINA6, SERPINE1, SERPINE2, SIRT1, SIRT4, SIX1, SKAP1, SLAMF8, SLC17A7, SLC22A6, SLC25A37, SLC34A1, SLC7A7, SNX9, SOX13, SOX17, SOX4, SPEF2, SPIRE2, SRP19, SS18L1, STAT3, STAT5B, STK3, SUCLA2, SUCNR1, SYK, SZT2, TACSTD2, TBC1D10C, TBC1D4, TCAF1, TECR, TESPA1, TIAM1, TNF, TNFRSF19, TNNI3, TNNT1, TP53, TRIM15, TRPC6, TRPV6, TSKU, TSPYL6, TWIST1, TYROBP, UBE2E1, UBQLN2, UCP2, ULK1, ULK2, UQCC2, VPS13D, VWF, WASL, WBP2, WRAP73, WWTR1, YTHDC1, ZC3H12A, ZMYND10, ZNF703
Column: bt-30-1-98-supple2.xlsx-GO_BP-Unnamed_469

Genes (286): ABL1, ACE2, ACSS2, ACTB, ACTR10, ADAM17, ADGRA2, AKAP6, ALOX12, ALOX5AP, AMBP, ANXA2, ATAT1, ATP1A2, ATP2C1, ATP5F1A, ATP7B, B2M, BAD, BAG1, BBS7, BIRC7, BMAL1, BMP10, BRS3, C2CD3, CAB39, CACNA1E, CACNA1G, CALM3, CAMK2B, CAPN2, CCDC66, CCKAR, CCL14, CCL3, CCL5, CCND3, CCNJ, CD40, CD40LG, CD46, CDA, CHCHD6, CITED1, CNTNAP2, COL21A1, CPZ, CRPPA, CUL4A, CXCL1, CXCL12, CXCR4, DDX21, DESI2, DNAJA3, DUSP22, DYNLL1, EGFL7, EI24, EIF2AK1, EIF4E1B, ELOVL5, FETUB, FEZF1, FGF20, FIG4, FLAD1, FOSL2, FPR2, FYN, FZD2, GABRA6, GALNT11, GBP1, GDF9, GHSR, GIPR, GJB2, GPR65, GPX1, GRHL3, GRIN2B, GSDMD, GSTA1, GUF1, H4C2, HES5, HIPK2, HNRNPU, HSP90AB1, ICAM1, IFNA16, IFNA17, IFNGR1, IFT88, IHO1, IL10, IL13, IL1A, IL21, IL26, IL27, IQGAP1, IRAK1, IRF1, IRS2, KALRN, KAT2A, KAT2B, KCNA1, KCNE2, KCNJ8, KCNMA1, KCNQ1, KCTD2, KDM4E, KIF5A, KIF5C, KIR2DL4, KLHL6, LATS2, LCE3B, LCK, LEP, LHX3, LIN28A, LRAT, LTA4H, LXN, LY6G5C, LY96, MAGOH, MAP2, MAP2K3, MAPK3, MATN2, MDM2, MEF2C, MORC1, MOSPD1, MSH2, MT2A, MTHFR, MYOG, NCS1, NDRG4, NEDD4, NEFL, NF2, NFKB2, NHERF1, NHLH2, NME1, NOS1AP, NOS3, NOX4, NR1D1, NRCAM, NUP85, NUPR1, OAZ2, ODAD2, ODF2L, OGT, OR10H3, OR2A4, OR2C1, OR51I2, OR5AL1, ORC1, OTOF, OXCT1, OXSR1, PAK1, PCYOX1, PDE2A, PDGFD, PDX1, PEF1, PER2, PGR, PINK1, PLAA, PLCD4, PMAIP1, PMCH, PML, PODXL, POLR2E, PROX1, PRR5L, PRTN3, PSENEN, PSMA1, PSMB7, PSMB8, PSMC5, PSMD6, PSMD7, PSMD9, PSME4, PTAFR, PTEN, PTGES, PTN, PTPRE, RAB23, RAB27A, RAB5C, RAB7A, RAC2, RAP1A, RBBP7, RIGI, RIOK3, RNF180, RNF2, ROCK1, RPA4, RPS28, SASH3, SCARA3, SCX, SDCBP, SEMA3E, SEMA3G, SERPINB8, SGCA, SIN3A, SIPA1, SIRT1, SIX3, SKI, SLC19A1, SLC27A1, SLC30A10, SLC4A11, SLC7A6, SMAD3, SMPD3, SNX9, SOX9, SPRY4, SRGAP3, SRP54, ST8SIA3, STAT6, STK4, SURF4, SVBP, TAF1, TAF11L2, TARDBP, TBX21, TEAD2, TERF2IP, TFPI, TGIF2, TLR1, TMEM102, TMEM108, TMEM161A, TNFAIP6, TNFSF11, TNNT2, TPD52L1, TRIM44, TRNAU1AP, TRPV4, TSEN34, TXNRD1, UBB, UBE2G1, UBE2W, UBQLN1, UCP3, UQCRHL, USP25, VAMP8, VPS39, WAS, WDR24, WDR73, WNT3A, ZC3H12A
Column: bt-30-1-98-supple2.xlsx-GO_BP-Unnamed_470

Genes (286): ABCE1, ABHD14B, ABL2, ACACB, ACD, ACTN3, ADAMTS12, ADPRS, AGO2, ALKAL1, ALOX12B, ALOX15B, ANAPC4, ANGPTL3, ANKRD1, ANLN, ANXA1, ARF5, ARHGAP35, ATG5, ATP2A1, ATP5PB, ATP6V1D, ATP6V1G1, ATP7A, BCL2, BECN1, BRAF, BRD2, BTC, C3AR1, CACNG8, CALM1, CAPNS1, CARTPT, CBX8, CCL15, CCL5, CCL7, CCNE1, CD1D, CD3D, CD40LG, CD47, CDC25A, CEMIP, CEP19, CHMP2B, CHRNA10, CHRNA9, CLSPN, CNOT7, COA8, COASY, COLEC12, CORO1C, CTNNBIP1, CYP4F11, DHRS3, DNAI1, DOCK4, DSCAML1, EAF2, EIF2B4, ERRFI1, FBLIM1, FBXL8, FCHSD1, FDXACB1, FLT1, FMN2, FOSL1, FRYL, FZD3, FZD5, GABRB1, GAPDH, GBA1, GCG, GCNT2, GDI2, GFRAL, GHRL, GIP, GOLGA6B, GPR160, GPR65, GPT, GSK3B, GSTM2, GULP1, H1-7, HARS2, HAUS2, HBB, HDAC3, HSPD1, HYAL2, IFI6, IFNA17, IFNA21, IFNGR2, IFT56, IL10RA, IL1B, IL33, IL36RN, ILK, IRAK2, IRF1, IRF3, ITGA6, ITGB3BP, KCNA2, KCNJ9, KCNK2, KCTD13, KDM2B, KDR, KIF5B, KIF5C, KIR2DS1, KLF15, LATS2, LCE3C, LCLAT1, LCMT1, LCN2, LEF1, LFNG, LIAT1, LIF, LPCAT1, LTA, LZTR1, LZTS3, MAFB, MAP2K5, MAPK7, MAPT, MATN3, MEF2A, MEF2C, MEF2D, MEPCE, METTL16, METTL3, MIDN, MLYCD, MORC1, MSH2, MT3, MTHFD2L, MUC1, MUL1, MYC, NABP2, NASP, NCOA4, NDEL1, NECAB3, NEDD8, NEUROD1, NFE2L1, NFKB1, NFKBIA, NKD1, NKX2-2, NLRP10, NME2, NOP53, NOX1, NR1D1, NSMF, NTF3, NTN1, ODC1, OPHN1, OR10G3, OR10G6, OR3A1, OR4K1, OR52D1, ORC2, OXT, PAK1, PARP9, PATZ1, PCK1, PDZK1, PIK3R5, PINK1, PML, POLD1, POLR2F, PPEF2, PPP1CA, PPP1R15A, PPP4C, PRKD1, PRKN, PROX1, PSAP, PSCA, PSMA2, PSMB10, PSMB8, PSMB9, PSMC6, PSMD10, PSMD8, PTPN2, PXN, RAB29, RAC1, RAE1, RAG1, RAP1A, RAP1GAP, RARA, RBL1, RBP4, RETN, RGMA, RGS10, RICTOR, RNF216, RNF6, RPE65, RPL24, RPS29, RPSA, SCGB1A1, SEBOX, SEMA3F, SEMA4C, SERPINB9, SERPINE2, SERTAD2, SF3A2, SGCB, SGIP1, SGSM2, SKI, SKIL, SLC10A7, SLC20A1, SLC22A13, SLC30A1, SLITRK5, SMAD4, SNTA1, SOX10, SPIDR, SRGN, SRRM4, STC2, STRN, SUPT6H, SYNE1, TAL1, TAOK1, TARBP2, TAS1R2, TGFB1, TLR2, TNFRSF11A, TNNT3, TP73, TPR, TRIB2, UBE2G2, UBXN1, UCHL1, UGDH, USP17L2, VAMP8, VDAC2, WBP2, WDR1, WDR41, WNT10A, WNT5A, WWTR1, ZFP36L2, ZPR1
Column: bt-30-1-98-supple2.xlsx-GO_BP-Unnamed_471

Genes (285): ABCC8, ALOX15, AMIGO1, ANKFY1, ANKRD13A, ANXA2, AP5S1, APOE, ARF6, ARG1, ARHGDIA, ARHGEF39, ARHGEF5, ARID1A, ARRB2, ATP2A2, ATP5MC1, ATP5MC3, ATP8B4, AURKAIP1, AVPR2, BAIAP3, BBS2, BCL2, BCL2L12, BMP2, CACNA1F, CACNG7, CALM3, CAMK1D, CARTPT, CBLC, CBLN1, CCDC22, CCL16, CCL7, CCL8, CCNF, CD2, CD3E, CD74, CDC25B, CDC6, CERS6, CHIA, CLEC4D, CLRN1, CNOT4, CRIPTO, CSRNP3, CYP7B1, DCHS2, DDAH2, DGAT1, DHFR, DIABLO, DNAJC15, DNAJC30, DNM3, DNMT3L, EEFSEC, EIF2B3, EPPIN, ESAM, EVL, FAM135B, FAM20A, FBXO31, FGF21, FGF23, FLT3, FMN1, FTHL17, FYN, GAB1, GABRB2, GCK, GDF1, GDF5, GDNF, GJB3, GLA, GLG1, GNPTAB, GOLPH3, GPX1, GRIN1, GSN, GSTP1, GYG2, H4C5, HBP1, HCK, HDAC4, HIGD1A, HMGA2, HOXA5, HSPE1, IBTK, IFNA21, IFNB1, IFNK, IL10RB, IL17RB, IL18RAP, IL1RAP, IL36RN, INS, IQCB1, IRF1, IRF2, ISL1, IST1, KCNA3, KCNE2, KCNJ10, KCNK3, KCTD13, KEL, KIR2DS4, KIT, KNG1, KPNA6, L1CAM, LCE3E, LDHA, LIFR, LIG4, LRSAM1, LTF, MAP1LC3A, MAP2K4, MAP3K5, MAP4K4, MAPK13, MAPK8IP2, MAPKAPK3, MARK4, MBL2, MEF2C, MEIS2, MGAT3, MKKS, MLH3, MSTO1, MSX1, MTM1, MTOR, MUC2, MYH9, NCK1, NEFL, NEUROD2, NFKB1, NFKBIB, NGF, NKD2, NKX6-1, NOLC1, NOSIP, NOX1, NPFF, NR3C1, NSG1, NTF4, NUDT15, OGDH, OPHN1, OR10G2, OR4F5, OR52H1, OR6J1, ORC4, OXA1L, OXTR, PABPC4, PAK2, PANK2, PARD3, PCDH7, PCSK5, PDHX, PDZK1, PELI1, PGGHG, PHOX2B, PIM3, PKD2L2, PKN1, PLOD3, PMPCB, POLR2G, PPP1R11, PRDM12, PRDM9, PRKAA1, PRKCQ, PRKCZ, PROK2, PROP1, PRPS1, PSMA2, PSMB10, PSMD9, PTGER1, PTGER4, PTPRF, RABGAP1L, RAC3, RAP1B, RAP2A, RASA1, RDX, RELB, RELN, RGS17, RNF125, ROBO1, ROCK1, RPA4, RPL13A, RREB1, RSPO3, RYBP, SAMD5, SEC22B, SEMA6A, SERAC1, SERINC4, SERPINB10, SET, SF3B3, SFXN1, SGCD, SH3KBP1, SIPA1L1, SLC17A6, SLC20A2, SLC44A4, SLC7A11, SMAD1, SMOC2, SOCS5, SOD1, SOX18, SPA17, SPIRE1, SRC, SRP68, STK24, STMN1, STX4, SUN1, SYT1, TBXT, TCL1A, TGFB1I1, TIGD5, TIPIN, TKFC, TLR4, TMCO1, TMED3, TPM1, TPRN, TREM2, TRIP6, TRPM4, TRPV2, TSPY2, TTK, TUBGCP6, TWSG1, TYW1B, UBE2H, USP17L1, VCAM1, VPS33A, WDR77, WFS1, WNK1, WNT4, WNT7A, ZC3H10, ZFAND6
Column: bt-30-1-98-supple2.xlsx-GO_BP-Unnamed_472

Paper: PMC8724844 (part 102 of 138)
